Gene lists read by software from the paper's tables and supplementary files (Rummagene). Names were converted to human gene symbols, whatever the organism studied; row order is not kept.

Genes (6): AR ASCL1 CHGA PHOX2A SYP ZNF536
Column: 40001_2024_1792_MOESM1_ESM.xls-Table_S2-Table_S2_qPCR_Primers_in_this_study

Paper: PMC11077744
